Paper: PMC9697995
Source: Rummagene, which extracts columns of genes from supplementary tables. Genes are given as human symbols even where the study used another organism, and not in the table's order.

Column: ijms-23-14342.nxml--Sub-Criteria
Caption: the above, the core traits with high recommendations were selected for the model establishment (**Table 4**)  Details of evaluation indices and measurementsHeat damage levelC2C3C4Flower number per plantC6C7C8C9C10C11Stem bending degreeC13C14C15C16C17C18
Genes (10): C6 C9 SUPT20H C7 C4A BBS9 PLAC8 C12orf57 C2 C3
